Paper: PMC6324072
Source: Rummagene, which extracts columns of genes from supplementary tables. Genes are given as human symbols even where the study used another organism, and not in the table's order.

Column: gky1159_supplemental_files.xlsx-SupplT1-Unnamed_2
Caption: biological activity of the modified site, but with which many HTP records are associated. **Supplemental Table S1**  Click here for additional data file
Genes (56): CCND2 PGM1 BTK ABL1 RPS6KA3 PTPN11 KRT1 MYH7 PKLR STAT1 PAH HMGCL RET MET KRAS MLH1 CPS1 LDLRAP1 FLT4 ACTC1 ANTXR2 PDE4D ACTG1 OTC LMNA CDC42 LDHB NFKBIA PLP1 BRAF TUBB SQSTM1 TPM3 SLC12A3 UPF3B BMPR2 PDHA1 TBL1XR1 LDLR CERT1 GNAS RAF1 KRT14 TFRC ACTA1 MAPT PKP2 HPRT1 HSPA9 GSS CHN1 ACTA2 NTRK2 TPM2 TEK IRF6

Column: gky1159_supplemental_files.xlsx-SupplT1-Unnamed_14
Caption: biological activity of the modified site, but with which many HTP records are associated. **Supplemental Table S1**  Click here for additional data file
Genes (37): TUBB ANTXR2 BMPR2 TEK ACTG1 NTRK2 ABL1 PGM1 LDLRAP1 CDC42 STAT1 OTC FLT4 MLH1 FH PTPN11 HSPA9 PLP1 ACTC1 UPF3B SQSTM1 MYH7 CERT1 LDHB RAF1 KRAS CFC1 CCND2 ACTA1 CHN1 BTK PDHA1 PDE4D RET PKP2 PAH TFRC

Column: gky1159.nxml--GENE
Caption: Systematic analysis showed that 4**2**  Missense mutations that replace frequently modified residuesPTPN11LDLRPKP2BTKTUBBACTC1KRT10GNASUPF3BHMGCL
Genes (10): UPF3B HMGCL BTK PTPN11 LDLR PKP2 TUBB KRT10 GNAS ACTC1
